Paper: PMC7160098
Gene lists read by software from the paper's tables and supplementary files (Rummagene). Names were converted to human gene symbols, whatever the organism studied; row order is not kept.

Column: 10456_2019_9688_MOESM4_ESM.xlsx-Table_S2A_LC-MS_data_CAF-Unnamed_2
Caption: Supplementary Material 4 (XLSX 447 kb)
Genes (1091): A2M, AARS1, ABCE1, ABI3BP, ABRACL, ACAT2, ACLY, ACO1, ACP1, ACTB, ACTBL2, ACTG1, ACTN1, ACTN4, ACTR1A, ACTR1B, ACTR2, ACTR3, ADAM10, ADAM12, ADAM9, ADAMTS1, ADAMTS2, ADAMTS5, ADAMTS7, ADH5, ADK, ADM, ADSS2, AEBP1, AFP, AGRN, AGT, AHCY, AHNAK, AHSA1, AHSG, AK2, AKAP12, AKR1A1, AKR1B1, AKR1D1, ALCAM, ALDH9A1, ALDOA, ALDOC, ALPK3, ANGPTL2, ANGPTL4, ANP32A, ANP32B, ANTXR1, ANXA1, ANXA11, ANXA4, ANXA5, ANXA6, AP2A1, AP2S1, APEH, APEX1, API5, APLP2, APOE, APOM, APP, APRT, ARCN1, ARF4, ARHGDIA, ARL3, ARPC1B, ARPC2, ARPC3, ARPC4, ARPC5, ASNS, ATIC, ATP6AP1, ATP6AP2, ATP6V1A, ATRN, AXL, B2M, B4GALT1, B4GALT5, B4GAT1, BAG2, BAG3, BANF1, BASP1, BCAM, BGN, BLMH, BLVRA, BLVRB, BMP1, BOLA2, BST1, BTD, BTF3, BTF3L4, BUD31, C1QTNF5, C1R, C1RL, C1S, C2, C3, C4B, CA12, CACYBP, CALD1, CALML3, CALML5, CALR, CALU, CAMK2D, CAND1, CAP1, CAPN1, CAPN2, CAPNS1, CAPZA1, CAPZA2, CAPZB, CARS1, CASP14, CAST, CAVIN1, CBR1, CBR3, CCAR2, CCBE1, CCDC80, CCL2, CCN2, CCT2, CCT3, CCT4, CCT5, CCT6A, CCT7, CCT8, CD109, CD14, CD248, CD44, CD59, CD63, CD81, CD9, CDC37, CDC42, CDH11, CDH13, CDH6, CDV3, CEMIP, CENPE, CFB, CFD, CFH, CFL1, CFL2, CHD4, CHI3L1, CHI3L2, CHID1, CHL1, CHRDL1, CHST14, CIRBP, CKB, CLEC11A, CLEC3B, CLIC1, CLIC4, CLSTN1, CLTB, CLTC, CLU, CMPK1, CNDP2, CNN2, CNN3, CNPY2, COL12A1, COL14A1, COL15A1, COL16A1, COL18A1, COL1A1, COL1A2, COL3A1, COL4A1, COL4A2, COL4A5, COL5A1, COL5A2, COL6A1, COL6A2, COL6A3, COL7A1, COLEC10, COPA, COPB1, COPB2, COPE, COPG1, COPS2, COPS3, COPS4, COPS5, COPZ1, CORO1B, CORO1C, COTL1, CPNE1, CPPED1, CPQ, CRIM1, CRISPLD2, CROCC, CRTAP, CS, CSE1L, CSF1, CSPG4, CSRP1, CST3, CSTB, CTHRC1, CTSA, CTSB, CTSC, CTSD, CTSH, CTSK, CTSL, CTSZ, CTTN, CUTA, CXCL1, CXCL5, CYCS, CYGB, CYTL1, DAG1, DARS1, DBI, DBN1, DBNL, DCD, DCHS1, DCN, DCPS, DCTD, DCTN1, DCTN2, DCTN5, DDAH1, DDB1, DDX1, DDX17, DDX6, DHX15, DHX9, DKK3, DNAH3, DNAJC3, DPP3, DPYSL2, DPYSL3, DSC1, DSG1, DSP, DSTN, DYNC1H1, ECM1, EDIL3, EEA1, EEF1B2, EEF1D, EEF1E1, EEF1G, EEF2, EFEMP1, EFEMP2, EFHD2, EFTUD2, EHD2, EIF2S1, EIF2S2, EIF3A, EIF3B, EIF3D, EIF3F, EIF3I, EIF3J, EIF3K, EIF3L, EIF3M, EIF4A3, EIF4EBP1, EIF4H, EIF5, EIF5B, EIF6, ELAVL1, ELOB, ELOC, EMILIN1, ENAH, ENO1, ENOPH1, EPB41L2, EPPK1, EPRS1, ERH, ERP29, ERP44, ESD, ETF1, EXT1, EXT2, EXTL2, EZR, F10, FABP5, FAM20C, FAM3C, FARSA, FARSB, FASN, FAT1, FAT3, FAU, FBLIM1, FBLN1, FBLN2, FBLN5, FBN1, FBN2, FERMT2, FGFR4, FH, FHL1, FHL2, FIBIN, FKBP10, FKBP14, FKBP1A, FKBP4, FKBP5, FKBP9, FLII, FLNA, FLNB, FLNC, FMOD, FN1, FSCN1, FST, FSTL1, FSTL3, FTH1, FTL, FUCA2, G3BP1, G6PD, GAA, GALNT10, GALNT2, GALNT5, GANAB, GAPDH, GART, GAS6, GASK1B, GBE1, GDF15, GDI1, GDI2, GET3, GFPT1, GGH, GLG1, GLO1, GLOD4, GLRX, GLRX3, GM2A, GMFB, GMPS, GNB1, GNPDA1, GNPNAT1, GNPTG, GNS, GOLM1, GOT1, GPC1, GPC4, GPI, GPX3, GRB2, GRN, GSN, GSPT1, GSR, GSTM2, GSTM3, GSTO1, GSTP1, H4C1, HARS1, HDGF, HDLBP, HEBP1, HEBP2, HEXA, HEXB, HGF, HINT1, HK1, HLA-A, HLA-C, HLA-G, HMGA1, HMGB2, HNRNPA2B1, HNRNPA3, HNRNPAB, HNRNPC, HNRNPD, HNRNPDL, HNRNPF, HNRNPK, HNRNPL, HNRNPM, HNRNPR, HNRNPU, HNRNPUL2, HPRT1, HS6ST1, HSP90AA1, HSP90AB1, HSP90B1, HSPA2, HSPA4, HSPA5, HSPA8, HSPB1, HSPB6, HSPD1, HSPE1, HSPG2, HSPH1, HTRA1, HYOU1, IARS1, ICOSLG, IDH1, IDI1, IGF2, IGF2R, IGFBP3, IGFBP4, IGFBP5, IGFBP6, IGFBP7, IL6, IL6ST, ILF2, ILF3, ILK, IMPDH2, INHBA, IPO5, IQGAP1, ISLR, ISOC1, ITGB1, ITGBL1, ITIH5, ITM2B, KARS1, KATNAL2, KHDRBS1, KIAA0319L, KIF20B, KIF5B, KPNB1, KRT2, KRT6B, KTN1, LAMA1, LAMA2, LAMA4, LAMA5, LAMB1, LAMB2, LAMC1, LAMP1, LAMP2, LAP3, LARS1, LASP1, LDHA, LDHB, LDLR, LGALS1, LGALS3, LGALS3BP, LGALS7, LGMN, LIMS1, LMAN2, LMNA, LMNB1, LOX, LOXL2, LOXL3, LPP, LRP1, LRP8, LSM3, LSM4, LSM8, LTA4H, LTBP1, LTBP2, LTBP3, LTBP4, LUM, MAGOHB, MAN1A1, MAN2A1, MANBA, MAP4, MAPK1, MAPRE1, MARCKS, MASP1, MAT2A, MAT2B, MATN2, MATN3, MCAM, MCM2, MCM3, MDH1, MDH2, ME1, MEGF8, METRNL, MFAP2, MFAP4, MFGE8, MGAT1, MGAT5, MIF, MINPP1, MIX23, MMP1, MMP14, MMP19, MMP2, MMP3, MMP7, MOXD1, MRC2, MRPS27, MSH3, MSN, MTAP, MTHFD1, MTPN, MVP, MXRA5, MXRA8, MYDGF, MYH10, MYH9, MYL6, MYL9, MYLK, NAA50, NACA, NAGK, NAMPT, NANS, NAP1L1, NAPA, NARS1, NASP, NECTIN2, NEDD8, NEO1, NIBAN2, NID1, NID2, NIT2, NME1, NNMT, NONO, NPC2, NPLOC4, NPM1, NPR3, NQO1, NRP1, NRP2, NSFL1C, NT5E, NUCB1, NUCB2, NUCLEOLIN, NUDC, NUDT5, NUMA1, NUTF2, NXN, OAF, OGN, OLA1, OLFML2A, OLFML2B, OLFML3, OS9, OTUB1, OXSR1, P3H1, P4HB, PA2G4, PABPN1, PAFAH1B1, PAFAH1B2, PAFAH1B3, PAICS, PAM, PAMR1, PAPOLA, PAPPA, PARK7, PARP1, PCBP1, PCBP2, PCDH7, PCDHGC3, PCMT1, PCNA, PCNX3, PCOLCE, PCSK9, PDCD4, PDCD6IP, PDE5A, PDGFC, PDGFD, PDGFRA, PDGFRB, PDIA3, PDIA4, PDIA6, PDLIM1, PDLIM4, PDLIM5, PDLIM7, PDXK, PEA15, PEBP1, PEPD, PF4V1, PFAS, PFDN2, PFKP, PFN1, PFN2, PGAM1, PGD, PGK1, PGLS, PGM1, PGM3, PHGDH, PI3, PIK3IP1, PIP, PIR, PITPNB, PKM, PLAT, PLAU, PLEC, PLIN3, PLOD1, PLOD2, PLOD3, PLS3, PLTP, PMM2, PNP, PODN, POLQ, POSTN, PPA1, PPIA, PPIB, PPIC, PPME1, PPP1R7, PPP2R1A, PRCP, PRDX1, PRDX2, PRDX3, PRDX5, PRDX6, PREP, PRKAR1A, PRKAR2A, PRKCSH, PRKDC, PRMT1, PRMT5, PRNP, PROCR, PROS1, PRPF19, PRSS23, PSAP, PSAT1, PSMA1, PSMA2, PSMA3, PSMA4, PSMA5, PSMA6, PSMA7, PSMB1, PSMB2, PSMB3, PSMB4, PSMB5, PSMB6, PSMB7, PSMB8, PSMC1, PSMC2, PSMC3, PSMC4, PSMC5, PSMC6, PSMD1, PSMD11, PSMD12, PSMD13, PSMD2, PSMD3, PSMD4, PSMD5, PSMD6, PSMD8, PSMD9, PSME1, PSME2, PSME3, PTBP1, PTGDS, PTGES3, PTGR1, PTK7, PTMA, PTMS, PTPRF, PTPRG, PTPRK, PTPRS, PTX3, PVR, PXDN, PXN, PYCARD, PYGB, PYGL, QPRT, QSOX1, RAB5C, RACK1, RAD23B, RAN, RANBP1, RARRES2, RARS1, RBM8A, RBP4, RCC2, RCN1, RCN3, RDX, RECK, RECQL, RNASE4, RNASE7, RNASET2, RNH1, RO60, ROBO1, ROCK2, RPA3, RPL10, RPL10A, RPL12, RPL13, RPL13A, RPL14, RPL15, RPL17, RPL18, RPL18A, RPL19, RPL22, RPL23, RPL23A, RPL24, RPL27, RPL27A, RPL29, RPL3, RPL30, RPL34, RPL35, RPL36, RPL38, RPL4, RPL5, RPL6, RPL7, RPL7A, RPL8, RPL9, RPLP1, RPLP2, RPS10, RPS11, RPS12, RPS13, RPS14, RPS15, RPS15A, RPS16, RPS17, RPS18, RPS19, RPS2, RPS20, RPS21, RPS23, RPS24, RPS25, RPS28, RPS3, RPS3A, RPS4X, RPS5, RPS6, RPS7, RPS8, RPS9, RPSA, RRBP1, RTCB, RTN4, RUVBL1, RUVBL2, S100A10, S100A11, S100A13, S100A16, S100A7, S100A8, S100A9, SARNP, SBDS, SCFD1, SCP2, SCRN1, SCUBE1, SDC1, SDC2, SDC4, SDCBP, SDF4, SEC13, SEC23A, SELENBP1, SELENOM, SELENOP, SEMA3A, SEMA3B, SEMA4B, SEMA5A, SEMG1, SERBP1, SERPINB1, SERPINB3, SERPINB4, SERPINB6, SERPINE1, SERPINE2, SERPINF1, SERPING1, SERPINH1, SFN, SFPQ, SFRP1, SGCE, SH3BGRL, SH3BGRL3, SH3GL1, SHISA5, SIAE, SIL1, SKP1, SLC1A5, SLC38A10, SLC3A2, SMPDL3A, SMS, SND1, SNED1, SNRNP200, SNRPD1, SNRPD2, SNRPD3, SNRPE, SNRPF, SNX3, SNX6, SOD1, SOD2, SOD3, SORT1, SPARC, SPON1, SPON2, SPTAN1, SPTBN1, SRM, SRP14, SRP9, SRPX, SRPX2, SRSF1, SRSF3, SSB, SSC5D, STAT1, STC1, STC2, STIP1, STMN1, STOM, STRADB, STRAP, SUB1, SULF2, SUPV3L1, SVEP1, SYNCRIP, TAGLN, TAGLN2, TALDO1, TARS1, TBCA, TCN2, TCP1, TES, TF, TFPI, TFRC, TGFB1, TGFBI, TGFBR3, TGM2, THBS1, THBS2, THBS3, THBS4, THY1, TIGAR, TIMP1, TIMP2, TKT, TLN1, TMOD3, TMSB10, TMSB4X, TNC, TNFRSF11B, TNFRSF21, TNXB, TP53I3, TPD52L2, TPI1, TPM3, TPM4, TPP1, TPR, TPST1, TPT1, TRIM23, TRIM25, TRIM28, TRIP6, TSKU, TSN, TSPAN9, TTLL12, TUBA1C, TUBA4A, TUBB, TUBB3, TUBB4B, TUBB6, TUBB8, TUFM, TWF1, TWF2, TWSG1, TXN, TXNDC17, TXNDC5, TXNL1, TXNRD1, TYMP, U2AF2, UBA1, UBA2, UBA3, UBE2I, UBE2L3, UBE2N, UBE2V1, UBE2V2, UBE4A, UCHL1, UCHL3, UFM1, UGDH, UGP2, USO1, USP14, USP5, UTS2, VARS1, VASN, VASP, VAT1, VBP1, VCAM1, VCAN, VCL, VCP, VEGFA, VEGFC, VIM, VNN1, VNN2, VPS26A, VPS35, VTA1, VTN, VWA1, VWA5A, WARS1, WDR1, XPNPEP1, XPO1, XRCC5, XRCC6, YARS1, YWHAB, YWHAE, YWHAG, YWHAH, YWHAQ, YWHAZ, ZYX

Column: 10456_2019_9688_MOESM4_ESM.xlsx-Table_S2B_sign_down_CAF-siWNT2-Table_S2b_Significantly_downregulated_proteins_in_SN_of_CAF-siWNT2_vs_CAF-_NTC_from_MS_analysis; 10456_2019_Article_9688.nxml--Gene_name
Caption: Supplementary Material 4 (XLSX 447 kb)
Genes (44): ADAM9, ADAMTS2, AGRN, AGT, ANGPTL2, ANTXR1, BGN, C1QTNF5, C4B, CCBE1, CCN2, CFD, CHI3L1, CLSTN1, CLU, CSF1, CST3, CTHRC1, DKK3, EFEMP2, FBN2, FSTL1, GALNT2, GAS6, GASK1B, GM2A, GPX3, IGFBP6, LAMB2, LTBP2, MFGE8, NUCB1, OAF, PLOD3, PLTP, PODN, PTGDS, QSOX1, RARRES2, RECK, SPON2, STC2, SVEP1, TIMP1

Column: 10456_2019_9688_MOESM3_ESM.xlsx-Table_S1A-Table_S1A; 10456_2019_9688_MOESM3_ESM.xlsx-Table_S1C-Table_S1C
Caption: Supplementary Material 3 (XLSX 77 kb)
Genes (89): ACTB, APC, AXIN1, AXIN2, B2M, BCL9, BTRC, CCN4, CCND1, CCND2, CSNK1A1, CSNK2A1, CTBP1, CTNNB1, CTNNBIP1, CXXC4, DAAM1, DAB2, DIXDC1, DKK1, DKK3, DVL1, DVL2, EP300, FBXW11, FBXW4, FGF4, FOSL1, FOXN1, FRAT1, FRZB, FZD1, FZD2, FZD3, FZD4, FZD5, FZD6, FZD7, FZD8, FZD9, GAPDH, GSK3A, GSK3B, HPRT1, JUN, KREMEN1, LEF1, LRP5, LRP6, MAPK8, MMP7, MYC, NFATC1, NKD1, NLK, PITX2, PORCN, PPARD, PRICKLE1, PYGO1, RHOA, RHOU, RPLP0, RUVBL1, SFRP1, SFRP4, SOX17, TCF7, TCF7L1, TLE1, TLE5, VANGL2, WIF1, WNT1, WNT10A, WNT11, WNT16, WNT2, WNT2B, WNT3, WNT3A, WNT4, WNT5A, WNT5B, WNT6, WNT7A, WNT7B, WNT8A, WNT9A

Column: 10456_2019_9688_MOESM3_ESM.xlsx-Table_S1B-Table_S1B; 10456_2019_9688_MOESM3_ESM.xlsx-Table_S1D-Supplemental_Table_S1D
Caption: Supplementary Material 3 (XLSX 77 kb)
Genes (89): ABCB1, ACTB, AHR, ANGPTL4, ANTXR1, AXIN2, B2M, BGLAP, BIRC5, BMP4, BTRC, CACNA2D3, CCN2, CCN4, CCN5, CCND1, CCND2, CD44, CDH1, CDKN2A, CDON, CEBPD, CUBN, DAB2, DKK1, DLK1, DPP10, EFNB1, EGFR, EGR1, ETS2, FGF20, FGF4, FGF7, FGF9, FN1, FOSL1, FST, FZD7, GAPDH, GDF5, GDNF, GJA1, HPRT1, ID2, IGF1, IGF2, IL6, IRS1, JAG1, KLF5, LEF1, LRP1, MET, MMP2, MMP7, MMP9, MYC, NANOG, NRCAM, NRP1, NTRK2, PDGFRA, PITX2, PLAUR, PLPP3, POU5F1, PPARD, PTCH1, PTGS2, RPLP0, RUNX2, SFRP2, SIX1, SMO, SOX2, SOX9, TBXT, TCF4, TCF7, TCF7L1, TCF7L2, TGFB3, TLE1, TWIST1, VEGFA, WNT3A, WNT5A, WNT9A

Column: 10456_2019_9688_MOESM3_ESM.xlsx-Table_S1E-Table_S1E
Caption: Supplementary Material 3 (XLSX 77 kb)
Genes (88): ACTB, ADGRB1, AGGF1, AMOT, ANG, ANGPT1, ANGPT2, ANGPTL1, B2M, BMP2, BTG1, CCL15, CCL2, CD55, CD59, CHGA, COL18A1, COL4A3, CSF3, CXCL10, CXCL11, CXCL12, CXCL13, CXCL14, CXCL2, CXCL3, CXCL5, CXCL6, CXCL8, CXCL9, EDIL3, EREG, FGF1, FGF13, FGF2, FGFBP1, FN1, FOXO4, FST, GAPDH, GRN, GRP, HGF, HPRT1, IFNA1, IFNB1, IFNG, IL10, IL12A, IL12B, IL17F, IL6, KITLG, KLK3, LEP, MDK, NPPB, NPR1, PDGFB, PDGFD, PF4, PGF, PLG, PPBP, PRL, PROK1, PTN, RHOB, RNH1, RUNX1, SERPINC1, SERPINE1, SERPINF1, SPINK5, STAB1, TGFA, TGFB1, THBS1, TIE1, TIMP1, TIMP2, TIMP3, TNF, TNNI2, TNNI3, TYMP, VEGFA, VEGFD

Column: 10456_2019_9688_MOESM3_ESM.xlsx-Table_S1F-Table_S1F
Caption: Supplementary Material 3 (XLSX 77 kb)
Genes (89): ACTB, ADAMTS1, ADAMTS13, ADAMTS8, ANOS1, B2M, CCN2, CD44, CDH1, CLEC3B, CNTN1, COL11A1, COL12A1, COL14A1, COL15A1, COL16A1, COL1A1, COL4A2, COL5A1, COL6A1, COL6A2, COL7A1, COL8A1, CTNNA1, CTNNB1, CTNND1, CTNND2, ECM1, FN1, GAPDH, HAS1, HPRT1, ICAM1, ITGA1, ITGA2, ITGA3, ITGA4, ITGA5, ITGA6, ITGA7, ITGA8, ITGAL, ITGAM, ITGAV, ITGB1, ITGB2, ITGB3, ITGB4, ITGB5, LAMA1, LAMA2, LAMA3, LAMB1, LAMB3, LAMC1, MMP1, MMP10, MMP11, MMP12, MMP13, MMP14, MMP15, MMP16, MMP2, MMP3, MMP7, MMP8, MMP9, NCAM1, PECAM1, RPLP0, SELE, SELL, SELP, SGCE, SPARC, SPG7, SPP1, TGFBI, THBS1, THBS2, THBS3, TIMP1, TIMP2, TIMP3, TNC, VCAM1, VCAN, VTN

Column: 10456_2019_9688_MOESM3_ESM.xlsx-Table_S1G-Table_S1G
Caption: Supplementary Material 3 (XLSX 77 kb)
Genes (29): ADAMTS13, AXIN2, BMP2, COL1A1, COL5A1, CSF3, DKK1, EREG, FGF2, FZD1, FZD4, FZD5, GJA1, ITGA8, KREMEN1, LEF1, MMP16, MMP3, NCAM1, PDGFD, PGF, PLPP3, PPBP, PROK1, PTGS2, SERPINE1, VTN, WNT2, WNT4
